Paper: PMC12403336
Gene lists read by software from the paper's tables and supplementary files (Rummagene). Names were converted to human gene symbols, whatever the organism studied; row order is not kept.

Column: 40478_2025_2109_MOESM2_ESM.xlsx-FDR_cutoff_0_1-PROTEIN_ANNOTATIONS; 40478_2025_2109_MOESM5_ESM.xlsx-Sheet_1_2-Protein; 40478_2025_2109_MOESM5_ESM.xlsx-Sheet_1-Protein_abbreviation
Genes (776): DBNL, GSTA1, PDXK, ACTR2, CASP7, KRT5, PCBP2, GRHPR, KARS1, CRYM, PRKCSH, KNG1, GRN, MTHFD1, AMBP, LCN2, OAF, HEXB, MPO, GLO1, TYMP, HP, NSF, KRT1, S100A11, MSN, MFGE8, PSMD11, NIT2, DPYD, MYG1, HPRT1, SERPINB3, KRT6A, KYNU, CARHSP1, HTRA1, AHCYL1, RPS2, TTR, LAMP2, TPM4, UBE2L3, MYH14, PPL, RHOA, OPRPN, RPL13, EFEMP1, VPS25, PDCD6IP, ACTR3, CCT2, CASP14, STAT1, S100P, CRYZ, CTSD, PSMD1, TRIP10, STEAP4, DSP, ALDH1L1, TP53I3, ANG, RACK1, GBA1, PSMD3, APMAP, PGM2, HYOU1, APRT, GAPDH, CCT6A, TXNDC17, NARS1, TCN1, PSMB10, ACTB, RAB7A, CTPS1, ARL3, ARPC5L, FABP5, ATRN, CLIC1, AHCY, PSMD14, LYZ, ABHD14B, PDLIM1, CAND1, GSTZ1, KRT6B, APEH, PAICS, ANPEP, VTA1, F11R, NT5C, MYL6, SDF4, GOLM1, EIF4G1, CMPK1, CPNE3, NIBAN2, BLVRA, GYG1, RABGGTA, PSMB1, RPS25, NDRG2, CAPZB, COPB2, GSPT1, HSP90AB1, ACSS2, MANBA, SHMT1, CAPNS1, CAP1, SNX1, ITIH2, PLA2G2A, YARS1, S100A8, DYNC1H1, EIF6, ASS1, CCT3, GPX1, CP, ADSS2, STARD10, ENO2, FOLR1, PDCD10, XDH, SNX2, COPG1, MSLN, NUCB1, SPTAN1, SERPIND1, VTN, MDH1, CDH1, YWHAQ, HSPA13, CLEC3B, KRT2, PRKCD, PREP, DPP4, PLS3, HSPA1L, NANS, LGALS3, CUL5, PSMA5, AP1B1, PBDC1, RPL7, BZW1, CD55, PTER, ACTN4, PSMC6, GBP1, GFUS, HARS1, CALU, ATP6V1A, GC, STOM, DDX1, C3, GDI1, MUC1, PPCS, PPP3CA, LSR, CLTC, TLN1, FUCA1, IQGAP1, NPC2, AGT, TALDO1, PEBP1, PTPA, CHI3L2, FH, TF, PTGR1, LDHA, TAGLN2, CAPN2, ENOPH1, MVP, ITIH1, GSS, BDH2, PEPD, PAM, GNPDA1, ATIC, CRIP2, PAFAH1B1, NDRG1, KRT8, CHMP3, ARF4, CTSL, AMY1A, A2ML1, ARPC5, ANXA11, TARS1, COPB1, CTSZ, SERPINA1, RAB5C, FLNB, ALAD, ZG16B, ASAH1, HEXA, RHOC, LTA4H, RDX, RPL18, RAB11B, KRT10, DERA, HNRNPA2B1, RPS3A, PON1, NCCRP1, FKBP4, LYPD2, KRT9, NAPRT, DPP3, PSMC2, H4C1, PLIN3, PFKP, RPL14, SERPINB12, EHD3, LASP1, PPP2R2A, SDC1, SCGB2A1, PSMA1, STK26, NT5C2, RPS14, CFL1, C9, APOD, RTCB, AQP5, MUC16, HSP90B1, KPRP, FGA, CLINT1, SULT2B1, KIF21A, DCXR, TBCA, TUBA4B, PDCD4, VPS26A, ALDH1A1, RNASET2, PFN1, CAPS, LPO, EIF5A, TUBA1C, APOH, SFN, RAN, OLA1, BLMH, VPS4A, CXCL17, ADH1C, PRR4, ALDH7A1, SOD1, OSBP, PSMB4, CDC42, CCT8, ANXA2, RNASE4, F5, FMOD, ACTR1A, PLS1, ST13, CTNNA1, USP14, C5, ATP6V1H, KRT4, ADGRV1, VAT1, KLK11, FBP2, GALNT6, HNRNPD, ALB, DDT, LDHB, ANXA1, TRIM16, TGM2, ALDOA, PPA1, CTSB, TKFC, S100A4, PSME2, MAPK1, TPT1, EIF4A1, EFHD2, SERPING1, PKM, APOA1, CLU, AARS1, PPP2R1A, KIF5B, SAR1A, PROM1, ENO1, NSFL1C, RCN1, CALML5, CEACAM7, CAPN1, BKGD, ARHGDIA, HSPG2, CST3, TPM3, HMGB1, LGALS3BP, ALDH3A1, PFKL, PIGR, PSMD2, TUBB, BLVRB, PPP2CA, WDR1, LTF, SH3GL1, RARRES1, UCHL3, CTTN, RPL6, RAB1B, PRPS1, EZR, NACA, ST3GAL1, TPP1, MDH2, DDB1, AFM, CPPED1, PSMC3, ATP6V1B2, TES, CYFIP1, FDPS, PRDX6, KRT13, EHD1, ADK, TSN, CHID1, PYGL, PHGDH, NUCB2, THBS1, HNRNPK, RPS6KA3, TCP1, GSDMB, PTGES3, PSCA, FKBP1A, SLPI, F2, BAG1, GSTO1, P4HB, CNDP2, DSG1, FGB, PIP, MTAP, EIF3F, S100A9, AHNAK, SERPINI1, LHPP, RPLP0, PSMA2, AKR1C1, JUP, EIF2S2, STIP1, CAPG, CA13, PGM1, EIF4H, GDI2, ORM2, HPX, RNPEP, LAP3, CCT4, GALNT7, ACP1, ITIH4, FASN, CTSC, LXN, ADH5, AGR2, SFRP1, PTMA, OTUB1, GSR, KRT14, ARHGAP1, GPD1L, TKT, GART, GPX4, PODXL, CST4, PYGB, ADH7, PLOD1, TUBB4B, SERPINC1, IDE, CTBS, RNH1, EIF3B, ERAP1, UBA1, CAST, CD44, PNP, AKR1A1, YWHAZ, CEACAM5, CASP3, COMT, NHERF1, EML2, TPI1, NPEPPS, TXNRD1, AK1, ESD, SPARCL1, BROX, PRDX5, ATP6V1E1, SOD3, NEU1, APOBEC3A, APOB, PEBP4, YWHAB, PFAS, PGAM1, GSN, DAG1, RPS9, APOA4, CST2, PRDX2, ACTN1, DNAJB1, SERPINB2, IL1RN, SMS, GET3, SWAP70, ACTR1B, NUDT5, FBP1, GALK1, GMDS, QSOX1, TUBA1B, GGCT, TXNL1, EIF5, AHCYL2, B2M, PPIB, HRG, IGLL1, YWHAE, DCD, GLG1, LCN1, CRYAB, ETF1, ARG1, SCIN, CCT5, EEF1D, ARPC3, VPS4B, PPP1CB, ARPC1B, PSMB9, RBP4, A1BG, PPP1R7, PARK7, DNPEP, GSTP1, SIL1, GALE, VPS35, PA2G4, S100A6, HSPB1, IGLL5, ANXA7, ANXA8L1, CAPZA1, MUC5AC, NAPA, SEPTIN9, SCRN1, CBR1, ALDH16A1, NAGK, PSMA3, RAC1, DKK4, H1-4, PMM2, PTGDS, PSMD5, PSMB6, RPL12, ARHGDIB, SERPINA6, RPS3, SERPINA3, CHMP4B, LACRT, CRIP1, UBE2V2, LRRC47, PGD, FGG, SEPTIN2, PRTN3, KRT3, HEBP2, HLA-C, PSMA7, CD14, AKR1C2, SSH3, SERPINF1, DNAJC3, CST1, RAB2A, UAP1, FNTA, PSMB2, PRSS8, NIT1, CYRIB, KRT77, ALDH1A3, VWA5A, CFI, SET, GFPT1, BPNT1, RARS1, PGK1, GMPPB, APOE, NUTF2, TMSB4X, UGP2, PSMA4, RPS4X, RBBP9, LUM, NAP1L4, EIF2S1, FOLH1, TIMP1, EEF1G, PDGFC, CASP1, UBA7, EEF1B2, RAP1A, SCGB1D1, GMPPA, SORD, MCTS1, DGKA, MX1, CCDC6, LRG1, WARS1, TRIM25, NQO1, HNRNPA1, COASY, GPS1, EPS8L2, ANXA5, BTD, FAM3B, MYO6, RAD23B, MELTF, ALDH9A1, PSME1, ACAT2, AKR7A2, CAPZA2, CRYL1, PSMC1, CTSS, PPP1CA, JCHAIN, STK39, ALDOC, GALNT5, KPNB1, PFN2, RPL30, DSTN, TAX1BP3, C4BPA, PRDX1, NIBAN1, PSAP, RPS19, BNC2, TXN, CALML3, TWF1, RPS27A, ARPC2, CALR, DDX39B, CDC37, LYPLA1, EEF2, PDLIM5, FLG2, IMPA1, YWHAG, AHSG, SEC31A, PSMA6, PGLS, CAPNS2, SERPINB6, SELENBP1, TUBA4A, ANXA4, AP1S1, AP2A2, KRT16, HSPA8, PITPNA, DARS1, VCP, RAB25, DMBT1, VBP1, USP5, GOT1, CFH, RPSA, PSMD12, ATP6V1G1, PLTP, GLOD4, ARCN1, SERPINB5, EIF4E, DIAPH1, PCBP1, CAB39L, COPA, A2M, HSPA4, RPS8, PABPC1, KRT17, SDCBP, SLC34A2, ACTG1, UBE2N, MAPK3, NAMPT, CSTB, PRSS3, DNM2, GMPR2, GPX3, MIF, CCT7, CD9, DSC2, AP1G1, HSP90AA1, ACO1, ANXA3, CLIC6, G6PD, SH3BGRL, IDH1, ADGRG6, BAX, HSPA5, GLUL, XPNPEP1, LANCL1, LGALS7, PPM1A, KRT19, SERPINB8, GANAB, EPS8L1, GPI, PGM3, PLG, DNPH1, AP1M2, GALM, ORM1, PPIA, AZGP1, PSMB3, PDIA3, GNAI2, SERPINB1, VCL, PSAPL1, MYH9, PSMB8, CORO1B, CANT1, IL18

Column: 40478_2025_2109_MOESM4_ESM.xlsx-Protein_tier_list-Unnamed_0
Genes (74): GPS1, GFPT1, PFKL, MSLN, ANXA2, PFN1, KRT16, ARHGAP1, MAPK3, RNPEP, HNRNPD, LGALS7, LHPP, LDHB, ALDH16A1, HEBP2, CRYM, RPL30, SERPINA3, GMPPA, CARHSP1, GSN, FABP5, DYNC1H1, APOA4, ATP6V1B2, STARD10, LXN, CDC42, FKBP4, TUBB, IL1RN, TUBA4A, SCGB1D1, YWHAB, FGB, APOBEC3A, ACTR1B, GLUL, PSMB8, EPS8L1, MELTF, PSMB2, NAGK, PAICS, EIF6, EIF4H, RABGGTA, ADH7, CAPZA2, WARS1, SERPINC1, ENO1, LYPD2, GALNT5, EFHD2, DGKA, ANXA3, USP14, DSP, ALDH1L1, SPTAN1, SNX1, HP, CAPNS2, RAP1A, SERPINB1, EIF2S2, S100P, OPRPN, ALDOA, CRYL1, CHMP3, AGR2
